Paper: PMC8955485
Source: Rummagene, which extracts columns of genes from supplementary tables. Genes are given as human symbols even where the study used another organism, and not in the table's order.

Column: pharmaceuticals-15-00274.nxml--ID
Caption: As reported in **Table 3**  List of the recurrent pharmacophore groups shared by 80% of the F508del-CFTR correctors herein studied, in tandem with their ID, score, radius, and expression parametersF1F2F3F4F5F6F7F8F9
Genes (7): F5, ATP5PF, F9, F2, F3, F7, F8
